Paper: PMC11042904
Gene lists read by software from the paper's tables and supplementary files (Rummagene). Names were converted to human gene symbols, whatever the organism studied; row order is not kept.

Column: btae181_supplementary_data.pdf-5-LSM11
Genes (17): CSTF2T DDX6 FAM120A GTF2F1 HNRNPA1 HNRNPK HNRNPM HNRNPU HNRNPUL1 NCBP2 QKI RBM22 SF3B4 SLTM TAF15 U2AF2 XRN2
